Paper: PMC11337736
Gene lists read by software from the paper's tables and supplementary files (Rummagene). Names were converted to human gene symbols, whatever the organism studied; row order is not kept.

Column: 12939_2024_2249_MOESM1_ESM.pdf-1-S13
Genes (7): RPS16 RPS21 RPS17 RPS20 RPS18 RPS15 RPS19
